Paper: PMC12232546
Gene lists read by software from the paper's tables and supplementary files (Rummagene). Names were converted to human gene symbols, whatever the organism studied; row order is not kept.

Column: pnas.2423512122.sapp.pdf-0-Unnamed_0
Genes (16): PALLD RAB7A LPP NCKAP1 RAPH1 BRK1 APBB1IP CYFIP1 DIAPH1 ABI1 ZYX FXR1 INF2 CYFIP2 WASF2 TES
